Paper: PMC12430973
Gene lists read by software from the paper's tables and supplementary files (Rummagene). Names were converted to human gene symbols, whatever the organism studied; row order is not kept.

Column: sensors-25-05400.nxml-Table_3-Fn
Genes (5): F7, ATP5PF, F2, F3, F5
